Source: Rummagene, which extracts columns of genes from supplementary tables. Genes are given as human symbols even where the study used another organism, and not in the table's order.

Genes (42): ATG16L1, AXL, BGN, BRAF, BRD4, CARD9, CASP3, CASP8, CNOT3, CS, DPT, FADD, FASN, GPX4, H2AX, HGF, HMGB1, IFITM1, MLKL, MYC, NLRP3, OGT, OTULIN, PARP1, PARP2, PCYT1A, PGAM5, PINK1, RASA4, RCN1, RIPK1, RNF4, SLC39A7, SPATA2, TAB2, TLR2, TLR3, TLR4, TRAF2, ULK1, XIAP, ZFP36
Column: JCLA-36-e24346-s001.xlsx-Sheet1-gene; JCLA-36-e24346-s002.xlsx-Differentially_expressed_genes-gene
Caption: as the validation cohort by collating and merging the transcriptome and clinical data (Appendix **S1**)  Appendix S1  Click here for additional data file

Genes (22): ATG16L1, BRAF, CARD9, CASP8, CNOT3, CXCL5, FADD, H2AX, OTULIN, PALMD, PARP1, PARP2, PCYT1A, PELI1, PGAM5, RNF4, S100A9, SLC39A7, SPATA2, TLR2, TRAF2, XIAP
Column: JCLA-36-e24346-s001.xlsx-Sheet2-id; JCLA-36-e24346-s002.xlsx-Univariate_COX_analysis_results-id
Caption: as the validation cohort by collating and merging the transcriptome and clinical data (Appendix **S1**)  Appendix S1  Click here for additional data file

Genes (7): ATG16L1, CARD9, PARP2, PCYT1A, PGAM5, TLR2, TRAF2
Column: JCLA-36-e24346-s001.xlsx-Sheet8-CellMiner_database_analysis_results; JCLA-36-e24346.nxml--Gene; JCLA-36-e24346-s002.xlsx-Drug-related_outcomes-CellMiner_database_analysis_results
Caption: as the validation cohort by collating and merging the transcriptome and clinical data (Appendix **S1**)  Appendix S1  Click here for additional data file

Genes (482): ABO, ACAP1, ACTB, ACTG1, ADAM28, ADTRP, AFF3, AIF1, AIM2, ALG5, ALOX5AP, ANXA1, APLP2, APOC1, APOE, ARF4, ARHGAP24, ARL4C, ASAH1, ASGR1, ATP5MJ, B2M, BANK1, BCL11A, BCL11B, BEX3, BIRC3, BLK, BLNK, BLVRB, BRI3, BTG1, BTG2, C1QA, C1QB, C1orf162, C2CD3, CALM1, CALR, CALU, CAMK4, CCL4, CCL5, CCR7, CD14, CD160, CD19, CD2, CD22, CD24, CD247, CD27, CD302, CD36, CD37, CD38, CD3D, CD3E, CD3G, CD40, CD52, CD59, CD68, CD69, CD7, CD72, CD74, CD79A, CD79B, CD8A, CEBPB, CFD, CFL1, CFP, CHI3L2, CHURC1-FNTB, CISD2, CLEC12A, CLEC7A, CMC1, CNPY2, COPE, CORO1A, CORO1B, COTL1, CPVL, CR2, CRELD2, CRIP2, CST3, CST7, CSTA, CTSB, CTSD, CTSS, CTSW, CXCR4, CXCR6, CYB561A3, CYBB, CYP1B1, DDIT4, DDOST, DEFA1, DEFA1B, DEFA3, DEFA4, DENND2D, DERL1, DERL3, DNAJB11, DNAJB9, DNAJC21, DNAJC25-GNG10, DUSP1, DUSP6, EAF2, EEF1A1, EEF1B2, EEF1G, EEF2, ELL2, EOMES, ERGIC2, ERLEC1, EVL, FCER1G, FCER2, FCGR1A, FCGRT, FCMR, FCN1, FCRL2, FCRLA, FGL2, FKBP11, FLT3LG, FOS, FPR1, FTH1, FTL, FYB1, FYN, GABARAP, GAPT, GAS6, GCA, GIMAP1, GIMAP1-GIMAP5, GIMAP4, GIMAP5, GIMAP7, GMPPB, GPR171, GPX1, GRN, GZMA, GZMH, GZMK, GZMM, H1-2, HAPLN3, HBB, HCST, HERPUD1, HLA-A, HLA-C, HLA-DMA, HLA-DMB, HLA-DOB, HLA-DPA1, HLA-DPB1, HLA-DQA1, HLA-DQB1, HLA-DRA, HLA-DRB1, HLA-E, HLA-F, HM13, HNRNPA1L2, HOPX, HSP90B1, HSPA5, HSPA8, HVCN1, HYPK, ID2, IFI30, IFITM1, IFITM2, IFITM3, IGLL5, IGSF6, IL2RB, IL2RG, IL32, IL7R, IRF8, ISG20, ITK, ITM2A, ITM2C, JCHAIN, KCTD12, KDELR1, KDELR2, KLF13, KLF2, KLK1, KLRB1, KLRD1, KLRF1, KLRG1, KLRK1, KRTCAP2, LAT, LBH, LCK, LDLRAP1, LEF1, LGALS1, LGALS2, LILRA5, LMAN1, LMAN2, LOC114841035, LRRC59, LST1, LTA4H, LTB, LY86, LY96, LYZ, MAFB, MAL, MANF, MARCKSL1, MATK, MGAT4A, MGST1, MKI67, MLEC, MNDA, MPEG1, MS4A1, MS4A6A, MTDH, MYC, MYDGF, MYL12A, MYL12B, MZB1, NAMPT, NANS, NCF2, NCR3, NELL2, NIBAN3, NICOL1, NKG7, NME1-NME2, NMNAT3, NOP53, NOSIP, NPC2, NPDC1, NUCB2, NUP214, ORAI2, OSTC, P2RX5, P4HB, PAX5, PDIA4, PDIA6, PDLIM1, PF4, PIK3IP1, PIM1, PIM2, PLAAT4, PLBD1, PLEKHF1, PLPP5, POU2AF1, POU2F2, PPBP, PPIB, PRDX4, PRF1, PRKCH, PRTN3, PSAP, PTMA, PTPRC, PVRIG, PYCARD, PYHIN1, RAB32, RABAC1, RAC1, RAC2, RACK1, RALGPS2, RCAN3, RGPD1, RGPD2, RGS2, RHOC, RNF130, RORA, RPL10, RPL10A, RPL11, RPL12, RPL13, RPL13A, RPL14, RPL15, RPL17-C18orf32, RPL18, RPL18A, RPL19, RPL21, RPL22L1, RPL23A, RPL26, RPL27A, RPL29, RPL3, RPL30, RPL31, RPL32, RPL34, RPL36A, RPL36A-HNRNPH2, RPL41, RPL5, RPL7, RPL7A, RPL8, RPL9, RPLP1, RPLP2, RPN1, RPN2, RPS10, RPS10-NUDT3, RPS11, RPS12, RPS13, RPS14, RPS15A, RPS16, RPS17, RPS18, RPS19, RPS2, RPS20, RPS23, RPS25, RPS27, RPS27A, RPS29, RPS3, RPS3A, RPS4X, RPS5, RPS6, RPS8, RPSA, RRBP1, RRM2, S100A10, S100A11, S100A12, S100A4, S100A6, S100A8, S100A9, S1PR5, SAA1, SAMD3, SAMHD1, SAR1B, SAT1, SDCBP, SDF2L1, SEC11C, SEC61A1, SEC61B, SEC61G, SEC62, SEL1L3, SELENOK, SELENOP, SELENOS, SELL, SEPTIN7, SERINC5, SERPINA1, SH2D1A, SH3BGRL3, SH3YL1, SKAP1, SLC35B1, SMIM14, SOCS3, SPATS2, SPCS1, SPCS2, SPCS3, SPI1, SPIB, SPOCK2, SRGN, SRM, SRPRB, SSR1, SSR3, SSR4, ST6GALNAC4, STAG3, STK17A, STMN1, STMN3, STXBP2, SWAP70, SYPL1, TBC1D10C, TCEA3, TCF4, TCF7, TENT5C, TGIF2-RAB5IF, TIGIT, TIMP1, TKT, TLE5, TLR10, TMED10, TMED2, TMED9, TMEM123, TMEM176A, TMEM176B, TMEM208, TMEM258, TMSB10, TMSB4X, TNFRSF13B, TNFRSF13C, TNFRSF17, TNFSF13B, TNFSF14, TOB1, TPD52, TPT1, TRABD2A, TRAM1, TRAT1, TSC22D3, TSHZ2, TSPO, TXNDC11, TXNDC15, TXNDC5, TXNIP, TYMP, TYROBP, UAP1, UBE2J1, UFM1, UQCRQ, VCAN, VOPP1, VPREB3, VSIR, XBP1, XCL2, ZAP70, ZEB2
Column: JCLA-36-e24346-s002.xlsx-E-HCAD-32_marker_genes_7-genes
Caption: validation cohort by collating and merging the transcriptome and clinical data (Appendix S1 and **S2**)  Appendix S2  Click here for additional data file

Paper: PMC8993599
